Paper: PMC10055512
Source: Rummagene, which extracts columns of genes from supplementary tables. Genes are given as human symbols even where the study used another organism, and not in the table's order.

Column: nihpp-rs2618144v1.nxml--Gene
Caption: prioritized for measurement mRNAs encoding immunoregulatory proteins implicated in autoimmunity and organ transplantation[23, 24]. **Table 1**  Validation of differentially expressed mRNAs using preamplification enhanced RT-qPCR assays118SPBMC + BTP2PBMC + PHAPBMC + PHA + BTP2CD3ECD4CD8ACD27CD28CD103 (ITGAE)IL2IL2RAIFNGCXCL9CXCL10CXCR3PRF1GZMBTGFB1PBMC +BTP2IL10FOXP3CTLA4
Genes (17): CD27, CD28, CD3E, CD4, CD8A, CTLA4, CXCL10, CXCL9, CXCR3, FOXP3, GZMB, IFNG, IL10, IL2, IL2RA, PRF1, TGFB1
